Paper: PMC6255815
Gene lists read by software from the paper's tables and supplementary files (Rummagene). Names were converted to human gene symbols, whatever the organism studied; row order is not kept.

Column: 41598_2018_35791_MOESM3_ESM.xlsx-工作表1-Supplementary_Table_S2_Known_Asthma-related_targets
Caption: from FDA-approved drugs43. After removing duplicates, 546 asthma-related targets were collected altogether (Supplementary Table **S2**)  Dataset 4
Genes (531): ABCB1 ABCC1 ABO ACE ACKR1 ACP1 ACTG2 ADA ADAM33 ADCY9 ADH5 ADORA1 ADORA2A ADORA2B ADORA3 ADRA1B ADRA2C ADRB1 ADRB2 ADRB3 AICDA ALDH2 ALG9 ALOX12 ALOX15 ALOX5 ALOX5AP AOAH ARG1 ARG2 BDKRB2 BDNF BPIFA1 BTK C3 C3AR1 C5 C5AR1 CA10 CAMP CAT CAV3 CBX5 CCL11 CCL18 CCL2 CCL24 CCL26 CCL5 CCL7 CCR2 CCR3 CCR4 CCR5 CCR6 CD14 CD209 CD274 CD28 CD4 CD40 CD74 CD86 CDHR3 CEP68 CETP CFB CFTR CHI3L1 CHIA CHIT1 CHRM1 CHRM2 CHRM3 CHRM4 CLASP1 CLC CLCA1 CLOCK CMA1 COL22A1 CPN1 CREB1 CRHR1 CRHR2 CSF2 CSF2RB CST7 CTLA4 CTSB CTSG CTSK CTSS CTTN CX3CL1 CX3CR1 CXADR CXCL1 CXCL16 CXCL2 CXCL3 CXCL8 CXCL9 CXCR1 CXCR2 CXCR3 CXCR4 CYP1A1 CYP1A2 CYP1B1 CYP24A1 CYP27A1 CYP27B1 CYP2C19 CYP2C9 CYP2D6 CYP2E1 CYP2J2 CYP2R1 CYP3A4 CYP4F3 CYSLTR1 CYSLTR2 DAP3 DCAF4 DCANP1 DDX39B DEFB1 DENND1B DKK1 DNAJB1 DOCK1 DPP10 DRD2 DUSP1 EDN1 EDNRA EDNRB EGFR EGR1 EHF ELAC2 ELANE ELF5 ELP1 EPHX2 ERBB2 ESR1 ESRRA EZR F13A1 FABP4 FADS2 FCAR FCER1A FCER1G FCER2 FCGR1A FCGR2A FCGR2B FFAR2 FGFR1 FKBP4 FKBP5 FOS FOXP3 FSIP1 FUT2 FUT3 GABRA2 GABRB2 GAD1 GAD2 GALNT17 GATA3 GBA1 GLCCI1 GNAS GNB1 GNLY GPX1 GPX4 GSDMB GSTM1 GSTM3 GSTP1 GSTT1 GYPA GZMA GZMB H3C1 HAVCR1 HAVCR2 HDAC1 HDAC3 HDC HLA-A HLA-B HLA-C HLA-DPB1 HLA-DQA1 HLA-DQB1 HLA-DRA HLA-DRB1 HLA-G HLX HNMT HP HPGDS HPS1 HRH1 HRH2 HRH3 HRH4 HSD11B2 HSP90AA1 HSP90AB1 HSPA1A HSPA1B HSPA8 HTR2A ICAM1 ICOS IFNA1 IFNA14 IFNA2 IFNA6 IFNA8 IFNAR1 IFNAR2 IFNG IFNGR1 IFNGR2 IGF2R IKBKB IL10 IL10RA IL10RB IL11 IL11RA IL12A IL12B IL12RB1 IL12RB2 IL13 IL13RA1 IL13RA2 IL15 IL15RA IL16 IL17A IL17F IL17RA IL18 IL18R1 IL18RAP IL19 IL1A IL1B IL1R1 IL1R2 IL1RN IL2 IL20 IL21 IL23R IL25 IL27 IL2RA IL2RB IL2RG IL3 IL31 IL33 IL33R IL4 IL4R IL5 IL5RA IL6 IL6R IL7 IL7R IL9 IL9R INPP4A IRAK3 IRF1 IRF2 IRF3 IRF4 IRF5 IRF9 IRS2 ITGA4 ITGA5 ITGB1 ITGB2 ITGB3 ITGB6 ITGB7 ITK JAG2 JAK1 JAK2 JAML JUND KANSL1 KCNIP4 KCNMB1 KCNMB2 KDR KEL LELP1 LEP LEPR LIG4 LPA LTA LTA4H LTB LTB4R LTB4R2 LTC4S LTF LY96 MAPT MARCKS MBL2 MICA MICB MIF MLLT3 MMP1 MMP12 MMP2 MMP9 MPO MRC1 MS4A1 MS4A2 MS4A3 MT-CO2 MTHFR MUC1 MUC2 MUC4 MUC5AC MUC5B MUC7 MYB MYL3 MYLK NAGA NAT1 NAT2 NCF2 NCOA3 NFKB1 NFKB2 NFKBIA NFKBIL1 NGF NGFR NKAIN2 NOD1 NOD2 NOS1 NOS2 NOS3 NOX3 NPPA NPSR1 NQO1 NR1I2 NR3C1 NRG1 NRIP2 OPRM1 ORMDL1 ORMDL2 ORMDL3 PAPPA2 PARP1 PDCD1LG2 PDE11A PDE3A PDE4A PDE4B PDE4D PDE5A PDGFA PDGFRA PDXK PECAM1 PF4 PHF11 PLA2G1B PLA2G4A PLA2G7 PLAU PLAUR PON1 PON2 POSTN PPARG PPBP PRF1 PRKCA PRNP PRORP PSMB8 PTAFR PTGDR PTGDR2 PTGDS PTGER1 PTGER2 PTGER3 PTGER4 PTGFR PTGIR PTGS1 PTGS2 PTPN22 PTPN6 PTPRD PTPRE RAP1GAP2 RAPGEF5 RASGRP4 RHD RNASE3 ROCK1 ROM1 RUNX1 SART1 SATB1 SCGB1A1 SCGB3A2 SELE SELL SELP SERPINA1 SERPINA3 SERPINA6 SERPINB2 SERPINB3 SERPINB4 SERPINC1 SERPINE1 SETDB2 SFTPB SFTPC SFTPD SH2B3 SIGIRR SIGLEC5 SLC14A1 SLC24A4 SLC30A9 SLC6A12 SLCO2B1 SNCA SOCS1 SOCS3 SOD2 SPATS2L SPINK5 SPP1 SPRED1 SPRR2A SPRR2B ST13 STAT3 STAT4 STAT6 STIM1 STIP1 SUV39H1 SYK TAAR6 TACR1 TAP1 TAP2 TAPBP TAS2R14 TAS2R31 TBX21 TBXA2R TBXAS1 TGFB1 THRA THRB TIMD4 TIMELESS TIMP1 TLR10 TLR2 TLR3 TLR4 TLR6 TLR7 TLR9 TMCO6 TNC TNF TNFRSF10A TNFRSF10B TNFRSF1A TNFRSF4 TNFSF10 TNFSF14 TNIP1 TPSAB1 TPSB2 TPSD1 TPT1 TRA TRAF5 TSC1 TSLP TYRO3 UGT1A1 UGT1A3 UTS2R VDR VEGFA WDR36 ZBTB22 ZNF432

Column: 41598_2018_35791_MOESM8_ESM.xlsx-significant_targets-network_centrality_analysis_and_evaluation_of_significant_targets_for_MXGSD_against_asthma
Caption: local connectivity (LAC), and biggest aggregation coefficients (NC) as the core targets51,52 (Supplementary Table **S7**)  Dataset 9
Genes (1178): A2M ABCE1 ABI1 ABL1 ACIN1 ACTA1 ACTA2 ACTB ACTG1 ACTL6A ACTN1 ACTN4 ACTR2 ACTR3 ADRB2 AGO2 AHCYL1 AHNAK AHSA1 AIFM1 AIRE AKT1 ALB ALDOA ALYREF AMBRA1 AMFR AMOT ANLN ANP32A ANP32B ANXA1 ANXA2 ANXA7 AP2A1 AP2B1 AP2M1 APC APEX1 APP AR ARAF ARF6 ARHGDIA ARRB1 ARRB2 ASB15 ASH2L ATF2 ATM ATP1A1 ATP5F1A ATP5F1B ATP5F1C ATP5PO ATP6V1A ATP6V1B2 ATR ATRX ATXN1 ATXN3 AURKA AURKB AXIN1 BAG1 BAG2 BAG3 BAG6 BARD1 BCL2 BCL2L1 BCL6 BCLAF1 BCR BIRC2 BMI1 BRCA1 BRD4 BSG BTK BTRC BUB1B BUB3 BYSL C1QBP CACYBP CAD CALM1 CALM2 CALM3 CALR CALU CAND1 CANX CAPN1 CAPZA1 CAPZA2 CAPZB CARM1 CASP3 CASP7 CASP8 CAV1 CBL CBX1 CBX3 CBX4 CBX5 CCAR2 CCDC8 CCNB1 CCND1 CCNE1 CCT2 CCT3 CCT4 CCT5 CCT6A CCT7 CCT8 CD2AP CD4 CD81 CDC20 CDC27 CDC37 CDC42 CDC5L CDC73 CDH1 CDK1 CDK2 CDK4 CDK5 CDK6 CDK8 CDK9 CDKN1A CDKN1B CDKN2A CEBPA CEBPB CEP128 CEP135 CEP170 CEP250 CEP43 CEP57 CEP76 CFL1 CFTR CHAF1A CHD3 CHD4 CHEK1 CHEK2 CHMP4B CHUK CKAP4 CLINT1 CLK1 CLN3 CLNS1A CLTC CLU CNBP CNTRL COMMD3-BMI1 COPA COPB1 COPS2 COPS3 COPS4 COPS5 COPS6 COQ9 CORO1C COXFA4 CPSF6 CREB1 CREBBP CRK CRKL CRMP1 CRY1 CRY2 CSE1L CSK CSNK1A1 CSNK1E CSNK2A1 CSNK2A2 CSNK2A3 CSNK2B CTBP1 CTNNA1 CTNNB1 CTTN CUL1 CUL2 CUL3 CUL4A CUL4B CUL5 CUL7 DAB2 DARS1 DAXX DAZAP1 DBN1 DCAF1 DCTN1 DCTN2 DCUN1D1 DDB1 DDOST DDX1 DDX17 DDX18 DDX21 DDX24 DDX39B DDX3X DDX5 DEK DHX15 DHX9 DKC1 DNAJA1 DNAJA2 DNAJA3 DNAJB1 DNAJC7 DNM2 DNMT1 DNMT3L DSP DSTN DVL2 DYNC1H1 DYNLL1 DYRK1A E2F1 EBNA1BP2 ECPAS ECT2 EED EEF1A1 EEF1A2 EEF1D EEF1G EEF2 EFTUD2 EGFR EHMT2 EIF1B EIF2AK2 EIF2S1 EIF3A EIF3C EIF3E EIF3F EIF3I EIF4A1 EIF4A3 EIF4B EIF4G1 EIF6 ELAVL1 ELOB ELOC EMD ENO1 ENO2 EP300 EPAS1 EPB41 EPB41L3 EPRS1 EPS15 ERBB2 ERBB3 ERG ERLIN2 ESR1 ESR2 ESRRB ETS1 EWSR1 EZH2 EZR FAF2 FAS FASN FBF1 FBL FBXO25 FBXO6 FBXW11 FBXW7 FHL2 FKBP4 FKBP5 FKBP8 FLNA FLNB FLOT1 FN1 FOS FOXB1 FOXK2 FOXL1 FOXM1 FOXQ1 FTSJ1 FTSJ3 FUBP1 FUS FXR2 FYN FZR1 G3BP1 GAB1 GABARAPL2 GADD45A GAK GAN GANAB GAPDH GCN1 GH1 GNAI2 GNB2 GNL3 GOLGA2 GOLT1B GRB2 GRK5 GSK3B GSTK1 GTF2B GTF2F1 GTF2I GTSE1 H1-1 H1-2 H2AC20 H2AC4 H2AC8 H2AX H2BC21 H2BC5 H3-3A H3-3B H3-4 H3C1 H3C10 H3C11 H3C12 H3C13 H3C14 H3C15 H3C2 H3C3 H3C4 H3C6 H3C7 H3C8 H4C1 H4C11 H4C12 H4C13 H4C14 H4C15 H4C16 H4C2 H4C3 H4C4 H4C5 H4C6 H4C8 H4C9 HADHA HAUS2 HAX1 HCFC1 HCK HDAC1 HDAC11 HDAC2 HDAC3 HDAC4 HDAC5 HDAC6 HDAC9 HDGF HECW2 HERC2 HGS HIF1A HLA-B HLA-C HMGA1 HMGB1 HNF4A HNRNPA0 HNRNPA1 HNRNPA2B1 HNRNPA3 HNRNPAB HNRNPC HNRNPD HNRNPDL HNRNPF HNRNPH1 HNRNPH2 HNRNPH3 HNRNPK HNRNPL HNRNPM HNRNPR HNRNPU HNRNPUL1 HRAS HSD17B10 HSF1 HSP90AA1 HSP90AB1 HSP90B1 HSPA1A HSPA1B HSPA1L HSPA2 HSPA4 HSPA5 HSPA6 HSPA8 HSPA9 HSPB1 HSPD1 HSPE1 HSPH1 HTT HUWE1 IARS1 ICAM1 IFI16 IGBP1 IGF1R IGSF8 IKBKB IKBKE IKBKG ILF2 ILF3 ILK IMMT IMPDH2 INPPL1 INSR IPO5 IQCB1 IQGAP1 IRAK1 IRF3 IRS1 IRS4 ISG15 ITCH ITGA4 ITGB1 JAK1 JAK2 JAK3 JUN JUP KAT2A KAT2B KAT5 KAT7 KDM1A KDR KEAP1 KHDRBS1 KHSRP KIF11 KIF5B KIT KMT2A KPNA1 KPNA2 KPNB1 KRT18 KRT31 KRT40 KRTAP10-3 LATS1 LATS2 LCK LDHA LDHB LGALS1 LGALS3 LGALS3BP LGR4 LIG4 LIMA1 LMNA LMNB1 LNX1 LOC102724594 LRIF1 LRPPRC LRRK2 LUC7L2 LYAR LYN MACROH2A1 MAGED1 MAGOH MAP1LC3A MAP1LC3B MAP2K1 MAP3K1 MAP3K14 MAP3K3 MAP3K5 MAP3K7 MAPK1 MAPK14 MAPK3 MAPK6 MAPK8 MAPK9 MAPRE1 MAPT MATR3 MAX MBD3 MCC MCM2 MCM3 MCM4 MCM5 MCM6 MCM7 MDM2 MECP2 MED1 MED20 MED23 MED4 MEN1 MEOX2 MEPCE MET MGMT MIF MLH1 MMS19 MORF4L1 MPG MRE11 MRPL58 MSH2 MSN MTA1 MTA2 MTNR1A MTNR1B MTOR MTREX MYBBP1A MYC MYH10 MYH9 MYO18A MYO19 MYO1C MYOD1 NANOG NAP1L1 NAP1L4 NASP NBN NCBP1 NCK1 NCK2 NCOA1 NCOA2 NCOA3 NCOA6 NCOR1 NCOR2 NCSTN NDRG1 NDUFS3 NEDD1 NEDD4 NEDD4L NEDD8 NF2 NFATC1 NFATC2 NFE2L2 NFKB1 NFKB2 NFKBIA NFKBIB NIFK NIN NINL NME1-NME2 NME2 NOC2L NOLC1 NONO NOP2 NOP56 NOP58 NOS2 NOTCH1 NPM1 NR3C1 NR4A1 NSD2 NSF NTRK1 NUCLEOLIN NUDC NUDCD3 NUDT21 NUMA1 NUP153 OBSL1 OFD1 OPTN OTUB1 P4HB PA2G4 PABPC1 PABPC4 PAICS PAK1 PAK2 PAN2 PARK7 PARP1 PAXIP1 PCBP1 PCBP2 PCGF1 PCK1 PCM1 PCMT1 PCNA PDCD6 PDCD6IP PDGFRB PDIA3 PDIA6 PDLIM7 PELP1 PFKP PGK1 PGR PHB1 PHB2 PHGDH PIAS1 PIAS4 PICALM PIK3R1 PIK3R2 PIK3R3 PIN1 PINX1 PKM PLCG1 PLEC PLK1 PML POLR1C POLR2A POLR2B POLR2C POLR2E POT1 POU5F1 POU5F1B PPARG PPIA PPIB PPM1G PPME1 PPP1CA PPP1CB PPP1CC PPP1R12A PPP2CA PPP2CB PPP2R1A PPP2R1B PPP5C PRDX1 PRDX2 PRKAA1 PRKAB1 PRKACA PRKAR1A PRKCA PRKCB PRKCD PRKCE PRKCZ PRKDC PRKN PRMT1 PRMT5 PRPF19 PRPF4 PRPF40A PRPF6 PRPF8 PSEN1 PSMA1 PSMA2 PSMA3 PSMA4 PSMA5 PSMA6 PSMA7 PSMB1 PSMB2 PSMB3 PSMB4 PSMB5 PSMB7 PSMC1 PSMC2 PSMC3 PSMC4 PSMC5 PSMC6 PSMD1 PSMD11 PSMD12 PSMD13 PSMD14 PSMD2 PSMD3 PSMD4 PSMD6 PSMD7 PSMD8 PSME3 PTBP1 PTEN PTGER3 PTGES3 PTK2 PTMA PTPN1 PTPN11 PTPN6 PTPRJ PUF60 PXN RAB2A RAB5A RAB5C RAB7A RAC1 RACK1 RAD21 RAD23A RAD23B RAD50 RAD51 RAE1 RAF1 RALY RAN RANBP2 RANBP9 RANGAP1 RARA RASA1 RB1 RBBP4 RBBP7 RBL1 RBM14 RBM14-RBM4 RBM39 RBM4 RBMX RBPJ RBX1 RC3H1 RCC1 RCN1 REL RELA RELB RFC1 RHOA RIF1 RIPK1 RIPK2 RIPK3 RNF11 RNF126 RNF2 RNF20 RNPS1 RPA1 RPA2 RPA3 RPGRIP1L RPL10 RPL10A RPL11 RPL12 RPL13 RPL13A RPL14 RPL15 RPL17 RPL18 RPL18A RPL19 RPL21 RPL22 RPL23 RPL23A RPL24 RPL26 RPL26L1 RPL27 RPL27A RPL28 RPL29 RPL3 RPL30 RPL31 RPL32 RPL35 RPL36 RPL37A RPL38 RPL4 RPL5 RPL6 RPL7 RPL7A RPL8 RPL9 RPLP0 RPLP1 RPLP2 RPN1 RPS10 RPS11 RPS12 RPS13 RPS14 RPS15 RPS15A RPS16 RPS17 RPS18 RPS19 RPS2 RPS20 RPS21 RPS23 RPS24 RPS25 RPS26 RPS27 RPS27A RPS28 RPS3 RPS3A RPS4X RPS5 RPS6 RPS6KA1 RPS6KA5 RPS6KB1 RPS6KB2 RPS7 RPS8 RPS9 RPSA RUNX1 RUVBL1 RUVBL2 RXRA S100A9 SAFB SAP18 SART1 SCLT1 SDCBP SDHA SEC16A SEC23A SENP3 SERBP1 SERPINH1 SET SETDB1 SF1 SF3A1 SF3A2 SF3A3 SF3B1 SF3B2 SF3B3 SFN SFPQ SGK1 SGTA SH3KBP1 SHC1 SHMT2 SIAH1 SIN3A SIRT1 SIRT6 SIRT7 SKI SKIL SKP1 SKP2 SLC25A3 SLC25A5 SLC25A6 SMAD1 SMAD2 SMAD3 SMAD4 SMAD7 SMAD9 SMARCA2 SMARCA4 SMARCA5 SMARCAD1 SMARCB1 SMARCC1 SMARCC2 SMARCD1 SMARCE1 SMC1A SMC3 SMN1 SMN2 SMURF1 SMURF2 SNCA SND1 SNRNP200 SNRNP70 SNRPA1 SNRPB SNRPD1 SNRPD2 SNRPD3 SNU13 SNW1 SOCS3 SOD1 SOD2 SOX2 SP1 SPICE1 SPP1 SPRTN SPTAN1 SPTBN1 SQSTM1 SRC SRP14 SRPK1 SRPK2 SRPRB SRRM1 SRRM2 SRSF1 SRSF11 SRSF2 SRSF3 SRSF5 SRSF7 SS18 SSB SSBP1 SSRP1 SSX2IP STAT1 STAT3 STAT5A STAU1 STIP1 STK11 STRAP STUB1 SUGT1 SUMO1 SUMO2 SUMO4 SUPT16H SUPT5H SUV39H1 SUZ12 SVIL SYK SYNCRIP SYNPO TAB1 TAB2 TADA2A TAF1 TAF9 TAGLN2 TARDBP TBK1 TBP TCERG1 TCF3 TCF4 TCP1 TCTN2 TCTN3 TERF1 TERF2 TERF2IP TFG TFRC TGFB1 TGFBR1 TGFBR2 TGM2 THRA THRAP3 TIMM50 TINF2 TJP1 TK1 TKT TLE1 TLE5 TLN1 TMEM17 TMEM216 TMPO TNF TNFRSF1A TNFRSF1B TNIK TNK2 TOMM40 TOP1 TOP2A TP53 TP53BP1 TP63 TP73 TPI1 TPM1 TPM3 TPR TPTEP2-CSNK1E TRA2A TRA2B TRADD TRAF1 TRAF2 TRAF3 TRAF4 TRAF6 TRAP1 TRIM21 TRIM24 TRIM25 TRIM27 TRIM28 TRIM29 TRRAP TSC22D1 TSG101 TTC1 TTN TUBA1A TUBA1B TUBA1C TUBA4A TUBB TUBB2A TUBB3 TUBB4A TUBB4B TUBG1 TUBGCP2 TUBGCP3 TUFM TXN U2AF1 U2AF2 UBA1 UBA52 UBASH3B UBB UBC UBE2D1 UBE2I UBE2K UBE2L3 UBE2N UBE3A UBL4A UBQLN1 UBQLN2 UBQLN4 UBR5 UBXN1 UCHL3 UCHL5 UFD1 UHRF1 UPF1 UQCRC2 USP11 USP15 USP39 USP7 USP9X VAPA VARS1 VAV1 VCAM1 VCL VCP VDAC1 VDAC2 VDAC3 VDR VHL VIM VTN WAS WDR1 WDR5 WDR77 WRAP73 WWOX XIAP XPO1 XRCC3 XRCC5 XRCC6 YAP1 YBX1 YBX3 YES1 YWHAB YWHAE YWHAG YWHAH YWHAQ YWHAZ YY1 ZBTB1 ZBTB16 ZDHHC17 ZYX

Column: 41598_2018_35791_MOESM8_ESM.xlsx-candidate_targets-network_centrality_analysis_and_evaluation_of_candidate_targets_for_MXGSD_against_asthma
Caption: local connectivity (LAC), and biggest aggregation coefficients (NC) as the core targets51,52 (Supplementary Table **S7**)  Dataset 9
Genes (138): ABL1 ACTB AKT1 APP AR ARRB1 ARRB2 AURKA BMI1 BRCA1 BTRC CALM1 CALM2 CALM3 CAND1 CBL CCDC8 CDC37 CDC5L CDK1 CDK2 CLTC COMMD3-BMI1 COPS5 CREBBP CRK CSNK2A1 CSNK2A3 CTNNB1 CUL1 CUL2 CUL3 CUL4B CUL5 CUL7 EED EEF1A1 EGFR EIF4A3 EP300 ESR1 EWSR1 EZH2 FBXO6 FBXW11 FLNA FN1 FUS GRB2 GSK3B H2AX H3C1 H3C10 H3C11 H3C12 H3C2 H3C3 H3C4 H3C6 H3C7 H3C8 HDAC1 HDAC2 HDAC5 HNRNPA1 HNRNPK HNRNPM HNRNPU HSP90AA1 HSP90AB1 HSPA1A HSPA1B HSPA4 HSPA5 HSPA8 HSPB1 HUWE1 IKBKE IKBKG ILF3 ITGA4 JUN LRRK2 MAPK1 MAPK3 MCM2 MDM2 MYC MYH9 NPM1 NR3C1 NTRK1 NUCLEOLIN OBSL1 PAN2 PARP1 PCNA PPP1CA PRKCA PRKDC PRKN RB1 RELA RNF2 RPA1 RPA2 RPA3 RPL10 RPS27A SHC1 SIRT7 SMAD2 SMAD3 SMURF1 SNW1 SRC SRPK2 STAU1 STUB1 SUZ12 TARDBP TP53 TRAF6 TUBB U2AF2 UBC UBE2I UBL4A VCAM1 VCP VHL XPO1 XRCC6 YWHAB YWHAE YWHAG YWHAQ YWHAZ

Column: 41598_2018_35791_MOESM8_ESM.xlsx-工作表1-ABL1
Caption: local connectivity (LAC), and biggest aggregation coefficients (NC) as the core targets51,52 (Supplementary Table **S7**)  Dataset 9
Genes (22): ARRB1 ARRB2 BMI1 BRCA1 CSNK2A3 CUL7 EIF4A3 ESR1 EWSR1 EZH2 FBXO6 HDAC5 HUWE1 IKBKG MAPK1 MAPK3 NTRK1 PRKDC RPS27A SIRT7 TP53 TRAF6

Column: 41598_2018_35791_MOESM8_ESM.xlsx-工作表1-ILF3
Caption: local connectivity (LAC), and biggest aggregation coefficients (NC) as the core targets51,52 (Supplementary Table **S7**)  Dataset 9
Genes (22): BTRC CDC5L CDK1 CDK2 COMMD3-BMI1 COPS5 EED EEF1A1 EGFR H3C7 HNRNPA1 ITGA4 JUN PCNA PRKN RNF2 SHC1 STUB1 XPO1 YWHAE YWHAG YWHAQ

Column: 41598_2018_35791_MOESM8_ESM.xlsx-工作表1-YWHAB
Caption: local connectivity (LAC), and biggest aggregation coefficients (NC) as the core targets51,52 (Supplementary Table **S7**)  Dataset 9
Genes (22): AURKA CALM1 CALM2 CALM3 CAND1 CLTC CREBBP CUL5 FLNA HNRNPK HNRNPU IKBKE RB1 RPA1 RPA2 RPA3 RPL10 SMAD2 STAU1 SUZ12 TARDBP YWHAZ

Column: 41598_2018_35791_MOESM8_ESM.xlsx-工作表1-LRRK2
Caption: local connectivity (LAC), and biggest aggregation coefficients (NC) as the core targets51,52 (Supplementary Table **S7**)  Dataset 9
Genes (22): ACTB CBL CDC37 CRK CSNK2A1 CTNNB1 GRB2 GSK3B HNRNPM MYC MYH9 NPM1 NR3C1 PAN2 RELA SMAD3 SMURF1 SRC TUBB UBC UBE2I UBL4A

Column: 41598_2018_35791_MOESM8_ESM.xlsx-工作表1-SRPK2
Caption: local connectivity (LAC), and biggest aggregation coefficients (NC) as the core targets51,52 (Supplementary Table **S7**)  Dataset 9
Genes (22): EP300 FBXW11 FN1 H2AX H3C1 H3C10 H3C11 H3C12 H3C2 H3C3 H3C4 H3C6 H3C8 HDAC1 HDAC2 HSPA1A NUCLEOLIN PARP1 PPP1CA VCAM1 VCP VHL

Column: 41598_2018_35791_MOESM8_ESM.xlsx-工作表1-HSPA4
Caption: local connectivity (LAC), and biggest aggregation coefficients (NC) as the core targets51,52 (Supplementary Table **S7**)  Dataset 9
Genes (22): AKT1 APP AR CCDC8 CUL1 CUL2 CUL3 CUL4B FUS HSP90AA1 HSP90AB1 HSPA1B HSPA5 HSPA8 HSPB1 MCM2 MDM2 OBSL1 PRKCA SNW1 U2AF2 XRCC6

Column: 41598_2018_35791_MOESM6_ESM.xlsx-工作表1-Supplementary_Table_S5_52_common_targets_between_MXGSD_and_asthma; 41598_2018_35791_MOESM6_ESM.xlsx-工作表2-Unnamed_3
Caption: Dataset 7
Genes (52): ABCC1 ADRA1B ADRA2C ADRB1 ADRB2 ALOX5 ARG1 ARG2 CAT CCL2 CHRM1 CHRM2 CHRM3 CHRM4 CYP1A2 CYP3A4 DRD2 EGFR ESR1 GABRA2 GSTM1 GSTP1 HSP90AA1 HSP90AB1 HTR2A IFNG IL1B IL2 IL6 ITGB3 KDR LTA4H LTF MMP1 MMP2 MPO MS4A2 NOS2 NOS3 NQO1 NR3C1 OPRM1 PDE3A PLAU PON1 PPARG PTGER3 PTGS1 PTGS2 SELE SOD2 VEGFA

Column: 41598_2018_35791_MOESM5_ESM.xlsx-Potential_targets-Unnamed_2
Caption: sapiens” by UniProt Knowledgebase (UniProtKB, http://www.uniprot.org/), we established the component-target data table (Supplementary Table **S4**)  Dataset 6
Genes (182): ABAT ABCC1 ACACA ACHE ACP3 ADH1C ADRA1A ADRA1B ADRA1D ADRA2A ADRA2B ADRA2C ADRB1 ADRB2 AHR AKR1B1 AKR1C1 AKR1C3 AKT1 ALAD ALKBH3 ALOX5 APIP AR ARG1 ARG2 ATP5F1A BACE1 BCL2 CA2 CASP3 CAT CCL2 CCNA2 CCS CDK1 CDK2 CDK4 CDK6 CHEK1 CHRM1 CHRM2 CHRM3 CHRM4 CHRM5 CHRNA2 CHRNA7 CNDP2 COL1A1 COL3A1 CTRB1 CTSD CYCS CYP1A2 CYP3A4 DPP4 DRD1 DRD2 EGF EGFR ESR1 ESR2 F10 F2 F3 F7 FASN FECH FN1 FTH1 FXN GABRA1 GABRA2 GABRA3 GJA1 GOT1 GPT2 GRIA2 GSK3B GSR GSTM1 GSTM2 GSTP1 HMGCR HMOX1 HMOX2 HSP90AA1 HSP90AB1 HSPA5 HTR2A HTR2C HTR3A IDH2 IFNG IL1B IL2 IL6 INS INSR ITGA2B ITGB3 JUN KCNH2 KCNMA1 KDR LDLR LTA4H LTF MAOA MAOB MAPK1 MAPK10 MAPK14 MAPK3 MAPK8 MGAM MMP1 MMP2 MMP3 MPO MS4A2 MT-ND6 NCOA1 NCOA2 NOS2 NOS3 NQO1 NR3C1 NR3C2 ODC1 OPRD1 OPRK1 OPRM1 PDE3A PGR PIK3CG PIM1 PKIA PLAT PLAU PON1 POR PPARD PPARG PPP1CA PPP3CA PRKACA PRSS1 PTGER3 PTGS1 PTGS2 PTPN1 PYGM RB1 RRM2 RRM2B RXRA RXRB SCN5A SELE SLC30A1 SLC30A2 SLC6A2 SLC6A3 SLC6A4 SOAT1 SOD1 SOD2 SOD3 SULT1E1 TF TFRC THBD TOP1 TOP2A TP53 TUBGCP3 TUBGCP4 TUBGCP6 VCAM1 VEGFA XDH

Column: 41598_2018_35791_MOESM5_ESM.xlsx-Herba_Ephedrae_11-Unnamed_4
Caption: sapiens” by UniProt Knowledgebase (UniProtKB, http://www.uniprot.org/), we established the component-target data table (Supplementary Table **S4**)  Dataset 6
Genes (110): ACACA ACHE ACP3 ADRA1A ADRA1B ADRA1D ADRA2A ADRA2B ADRA2C ADRB1 ADRB2 AHR AKR1B1 AKR1C3 ALOX5 AR BCL2 CA2 CCL2 CCNA2 CDK1 CDK2 CDK4 CDK6 CHEK1 CHRM1 CHRM2 CHRM3 CHRNA2 COL1A1 COL3A1 CTSD CYCS CYP1A2 CYP3A4 DPP4 DRD1 EGF EGFR ESR1 ESR2 F10 F2 F3 F7 GABRA1 GABRA2 GJA1 GSK3B GSTM1 GSTM2 GSTP1 HMOX1 HSP90AB1 HSPA5 HTR2A IFNG IL1B IL2 IL6 INS INSR JUN KCNH2 MAOB MAPK1 MAPK14 MAPK8 MGAM MMP1 MMP2 MMP3 MPO MS4A2 NCOA2 NOS2 NOS3 NQO1 ODC1 PGR PIK3CG PIM1 PLAT PLAU PON1 POR PPARG PPP3CA PRKACA PRSS1 PTGER3 PTGS1 PTGS2 PTPN1 RB1 RXRA SCN5A SELE SLC6A2 SLC6A3 SLC6A4 SOD1 SULT1E1 THBD TOP1 TOP2A TP53 VCAM1 VEGFA XDH

Column: 41598_2018_35791_MOESM5_ESM.xlsx-Semen_Armeniacae_Amarum_8-Unnamed_4
Caption: sapiens” by UniProt Knowledgebase (UniProtKB, http://www.uniprot.org/), we established the component-target data table (Supplementary Table **S4**)  Dataset 6
Genes (61): ACHE ADH1C ADRA1A ADRA1B ADRA1D ADRA2A ADRB1 ADRB2 AKR1B1 AR CA2 CCNA2 CDK2 CHRM1 CHRM2 CHRM3 CHRM4 CHRM5 CHRNA7 CTRB1 DPP4 DRD1 DRD2 ESR1 ESR2 F2 GABRA1 GABRA3 GSK3B HSP90AB1 HTR2A HTR2C LTA4H MAOA MAOB MAPK14 NCOA1 NCOA2 NOS2 NOS3 NR3C1 NR3C2 OPRD1 OPRK1 OPRM1 PDE3A PGR PIK3CG PIM1 PLAU PPARG PRKACA PRSS1 PTGS1 PTGS2 PTPN1 RXRA SCN5A SLC6A2 SLC6A3 SLC6A4

Column: 41598_2018_35791_MOESM5_ESM.xlsx-Radix_Glycyrrhizae_94-Unnamed_4
Caption: sapiens” by UniProt Knowledgebase (UniProtKB, http://www.uniprot.org/), we established the component-target data table (Supplementary Table **S4**)  Dataset 6
Genes (135): ABAT ABCC1 ACACA ACHE ACP3 ADRA1A ADRA1B ADRA1D ADRB1 ADRB2 AHR AKR1B1 AKR1C1 AKR1C3 ALOX5 AR ATP5F1A BACE1 BCL2 CA2 CAT CCL2 CCNA2 CDK1 CDK2 CDK4 CHEK1 CHRM1 CHRM2 CHRM3 CHRM4 CHRM5 CHRNA7 COL1A1 COL3A1 CTSD CYP1A2 CYP3A4 DPP4 DRD1 EGF EGFR ESR1 ESR2 F10 F2 F3 F7 FASN GABRA1 GABRA2 GJA1 GOT1 GPT2 GRIA2 GSK3B GSR GSTM1 GSTM2 GSTP1 HMGCR HMOX1 HSP90AB1 HSPA5 HTR2A HTR3A IFNG IL1B IL2 IL6 INSR JUN KCNH2 KCNMA1 KDR LDLR LTA4H MAOB MAPK10 MAPK14 MAPK3 MAPK8 MGAM MMP1 MMP2 MMP3 MPO MT-ND6 NCOA1 NCOA2 NOS2 NOS3 NQO1 NR3C1 NR3C2 ODC1 OPRD1 OPRM1 PDE3A PGR PIK3CG PIM1 PKIA PLAT PLAU PON1 POR PPARD PPARG PPP3CA PRKACA PRSS1 PTGER3 PTGS1 PTGS2 PTPN1 PYGM RB1 RXRA RXRB SCN5A SELE SLC6A2 SLC6A3 SLC6A4 SOAT1 SOD1 SULT1E1 THBD TOP1 TOP2A TP53 VCAM1 VEGFA XDH

Column: 41598_2018_35791_MOESM5_ESM.xlsx-Gypsum_Fibrosum_5-Unnamed_4
Caption: sapiens” by UniProt Knowledgebase (UniProtKB, http://www.uniprot.org/), we established the component-target data table (Supplementary Table **S4**)  Dataset 6
Genes (33): AKT1 ALAD ALKBH3 APIP ARG1 ARG2 CASP3 CCS CNDP2 FECH FN1 FTH1 FXN HMOX2 HSP90AA1 IDH2 ITGA2B ITGB3 LTF NOS3 PPP1CA RRM2 RRM2B SLC30A1 SLC30A2 SOD1 SOD2 SOD3 TF TFRC TUBGCP3 TUBGCP4 TUBGCP6
